Source: Rummagene, which extracts columns of genes from supplementary tables. Genes are given as human symbols even where the study used another organism, and not in the table's order.

Genes (18): GRM5 GLRB GRM1 GRM2 GRIN3B ACAN GAPDH GRIN2C GRM3 GRIN3A GRIN2A GLRA2 GLRA1 COL2A1 GLRA3 GRIN1 GRM4 GRIN2B
Column: 12964_2019_487_MOESM1_ESM.docx-0-Gene
Caption: USA. After the addition of 20% chloroform samples were centrifuged at 4 °C at **1**  Additional file 1: Table S1. Sequences of primer pairs and PCR condition. Table S2. List of transcript variants amplified by the GRIN primers. Figure S1. Specificity controls for anti-GluN antibodies employed in this study. Figure S2. Uncropped agarose gel images showing negative results for GRIN2C and GRIN2D (RT-PCR) and lack of GluN2A signals in the membrane fraction (western blot). Figure S3. Visualising GluN subunit expression using immunocytochemistry. Figure S4. AMPA, kainate, and metabotropic GluR, as well as GlyR subunit mRNA expression profiles in chondrogenic micromass cultures. Figure S5. Glutamate secretion into the medium during chondrogenesis. Figure S6. VGLUT1 and VGLUT2 expression profiles during chondrogenesis. Figure S7. Negative control experiments for Fura-2 based fluorescence calcium assays . Figure S8. Whole-cell patch-clamp measurements in chondrogenic cells. Figure S9. mRNA expression profiles of chondrogenic marker genes following gene silencing by GRIN1 siRNA

Genes (6): GRIN1 GAPDH GRIN3A GRIN2A GRIN2B GRIN3B
Column: 12964_2019_Article_487.nxml--Primary_antibody
Caption: at 4 °C. The details of the primary antibodies applied are summarised in Table **1**  Specifications of primary and secondary antibodies employed for western blottingSox9P-Sox9GluN1GluN2AGluN2BGluN3AGluN3BGAPDH

Paper: PMC6915923
